Gene lists read by software from the paper's tables and supplementary files (Rummagene). Names were converted to human gene symbols, whatever the organism studied; row order is not kept.

Genes (12): AMOT, CLCN3, E2F1, ERBB3, FGF2, HMGB1, HMGB3, ITGA5, KLF12, LAMC1, NFIB, ZEB1
Column: ijms-22-00027.nxml--miR-205
Caption: the major oncogenic pathways in breast cancer. Main miR-205 direct targets are reported in **Table 1**  Summary of miR-205 main targets and the consequent oncosuppressive effect in breast cancer cellsE2F1LAMC1KLF12NFIBAMOTERp29HER3CLCN3ZEB1SIP1Ubc13HMGB3HMGB1RunX2ITGA5VEGF-AFGF2

Paper: PMC7792793
